Paper: PMC12233933
Source: Rummagene, which extracts columns of genes from supplementary tables. Genes are given as human symbols even where the study used another organism, and not in the table's order.

Column: cm9-138-1540.nxml-Table_3-Receptor_type
Genes (5): DRD4, DRD5, DRD2, DRD1, DRD3
